Gene lists read by software from the paper's tables and supplementary files (Rummagene). Names were converted to human gene symbols, whatever the organism studied; row order is not kept.

Genes (12): C5, CD164L2, CDSN, CEACAM21, GSTP1, MSMB, PLEKHO1, PRKAR2A, SCP2, SERPINA3, SPINT2, ZBTB17
Column: 12672_2025_2968_MOESM3_ESM.xlsx-Sheet1-Unnamed_2

Genes (1416): AAK1, ABAT, ABCA1, ABCA4, ABCB1, ABCB11, ABCB4, ABCB5, ABCB6, ABCB7, ABCB8, ABCC1, ABCC10, ABCC11, ABCC12, ABCC2, ABCC3, ABCC4, ABCC5, ABCC6, ABCC8, ABCC9, ABCG1, ABCG2, ABHD12, ABHD16A, ABL1, ABL2, ACE, ACHE, ACVR1, ACVR1B, ACVRL1, ADA, ADAM10, ADAM12, ADAM17, ADAM9, ADCY1, ADCY5, ADH1A, ADH1B, ADH1C, ADH4, ADH5, ADH6, ADH7, ADHFE1, ADORA1, ADORA2A, ADORA2B, ADORA3, ADRA1A, ADRA1B, ADRA1D, ADRA2A, ADRA2B, ADRA2C, ADRB1, ADRB2, ADRB3, AFP, AGTR1, AGTR2, AHR, AKR1A1, AKR1B1, AKR1B10, AKR1C1, AKR1C3, AKT1, AKT2, AKT3, ALDH1A1, ALDH1A2, ALDH1A3, ALDH1B1, ALDH2, ALDH3A1, ALDH3A2, ALDH3B2, ALDH4A1, ALDH5A1, ALDH6A1, ALDH7A1, ALDH8A1, ALDH9A1, ALK, ALOX15, ALOX5, ALOX5AP, AMD1, AMY2A, ANGPT1, ANGPT2, ANKK1, AOC3, AOX1, APEX1, APH1A, APH1B, APOB, APP, AR, ARNT, ARSA, ATP1A1, ATP1A2, ATP1A3, ATP1A4, ATP4A, ATP4B, ATP7A, ATP7B, AURKA, AURKAIP1, AURKB, AURKC, AVPR1A, AVPR1B, AVPR2, AXL, BACE1, BCHE, BCL2, BCL2L1, BCR, BDKRB1, BDKRB2, BIRC2, BIRC3, BLK, BLM, BMP2K, BMPR1B, BMX, BRAF, BRSK1, BRSK2, BSG, BTK, C5, C8orf44-SGK3, CA1, CA12, CA13, CA14, CA2, CA3, CA4, CA5A, CA5B, CA6, CA7, CA9, CACNA1B, CACNA1C, CACNA1D, CACNA1F, CACNA1G, CACNA1H, CACNA1I, CACNA1S, CACNA2D1, CACNA2D2, CALCA, CALCR, CALCRL, CAMK1D, CAMK2A, CAMK2B, CAMK2D, CAMK2G, CAMKK1, CAMKK2, CASP1, CASP8, CASR, CAT, CBR1, CBR3, CCKAR, CCKBR, CCL11, CCL2, CCN2, CCNA1, CCNA2, CCNB1, CCNB2, CCNB3, CCND1, CCND2, CCND3, CCNE1, CCNE2, CCNT1, CCR1, CCR2, CCR4, CCR5, CCR9, CD14, CD19, CD2, CD200, CD22, CD248, CD274, CD276, CD28, CD33, CD37, CD38, CD3E, CD4, CD40, CD40LG, CD44, CD5, CD52, CD55, CD6, CD70, CD74, CD79B, CD80, CD86, CDA, CDH2, CDH3, CDK1, CDK13, CDK16, CDK19, CDK2, CDK4, CDK5, CDK5R1, CDK6, CDK7, CDK8, CDK9, CDKL2, CDKL5, CEACAM3, CEACAM5, CEACAM6, CELA1, CES1, CES2, CETP, CFD, CFTR, CHAT, CHEK1, CHEK2, CHRM1, CHRM2, CHRM3, CHRM4, CHRM5, CHRNA1, CHRNA2, CHRNA3, CHRNA4, CHRNA7, CHRNB1, CHRNB2, CHRNB4, CHRND, CHRNE, CHRNG, CHST1, CHST10, CHST11, CHST12, CHST13, CHST2, CHST3, CHST4, CHST5, CHST6, CHST7, CHST8, CHST9, CHUK, CILK1, CIT, CLCA1, CLCA2, CLCA4, CLCN2, CLDN18, CLK1, CLK2, CLK4, CMA1, CNR1, CNR2, COMT, CPS1, CRHR1, CRIPTO, CRLF2, CSF1, CSF1R, CSF2, CSF2RA, CSF3R, CSK, CSNK1A1, CSNK1D, CSNK1E, CSNK2A1, CTLA4, CTSB, CTSD, CTSE, CTSK, CTSL, CTSS, CTSV, CXCL10, CXCL8, CXCR1, CXCR2, CXCR4, CXCR5, CYB5R3, CYP11A1, CYP11B1, CYP11B2, CYP17A1, CYP19A1, CYP1A1, CYP1A2, CYP1B1, CYP20A1, CYP24A1, CYP26A1, CYP26C1, CYP27A1, CYP27B1, CYP2A13, CYP2A6, CYP2A7, CYP2B6, CYP2C18, CYP2C19, CYP2C8, CYP2C9, CYP2D6, CYP2E1, CYP2F1, CYP2J2, CYP2R1, CYP2S1, CYP39A1, CYP3A4, CYP3A43, CYP3A5, CYP3A7, CYP46A1, CYP4A11, CYP4B1, CYP4F11, CYP4F12, CYP4F2, CYP4F3, CYP4F8, CYP4Z1, CYP51A1, CYP7A1, CYP7B1, CYP8B1, CYSLTR1, DAGLA, DAGLB, DAPK1, DAPK2, DAPK3, DCLK1, DCLK3, DCPS, DDC, DDO, DDR1, DDR2, DHCR7, DHFR, DHODH, DHRS1, DHRS12, DHRS13, DHRS2, DHRS3, DHRS4, DHRS4L2, DHRS7, DHRS7B, DHRS7C, DHRS9, DHRSX, DIO1, DKK1, DLK1, DLL4, DMD, DMPK, DNMT1, DNMT3A, DPEP1, DPP4, DPP9, DPYD, DRD1, DRD2, DRD3, DRD4, DRD5, DSTYK, DYRK1A, DYRK1B, DYRK2, EBP, EBPL, EDNRA, EDNRB, EEF2, EGFL7, EGFR, EGLN1, EGLN2, EGLN3, EIF2AK4, EIF4E, ELANE, ENG, EPCAM, EPHA1, EPHA10, EPHA2, EPHA3, EPHA4, EPHA5, EPHA6, EPHA7, EPHA8, EPHB1, EPHB2, EPHB3, EPHB4, EPHB6, EPHX1, EPHX2, EPOR, ERBB2, ERBB3, ERBB4, EREG, ERN1, ESR1, ESR2, ESRRA, ESRRB, F10, F2, F2R, F3, F5, F7, F8, FAAH, FABP1, FAP, FASN, FCER2, FCGR1A, FCGR2B, FDFT1, FDPS, FER, FFAR1, FGA, FGB, FGF1, FGF16, FGF18, FGF2, FGF4, FGFR1, FGFR2, FGFR3, FGFR4, FGG, FGR, FKBP1A, FKBP1B, FKBP4, FKBP5, FLT1, FLT3, FLT4, FMO1, FMO2, FMO3, FMO4, FMO5, FN1, FNTA, FNTB, FOLH1, FOLR1, FRK, FSHR, FYN, GAA, GABBR1, GABBR2, GABRA1, GABRA2, GABRA3, GABRA4, GABRA5, GABRA6, GABRB1, GABRB2, GABRB3, GABRG1, GABRG2, GABRG3, GAK, GANAB, GART, GBA1, GC, GCGR, GFER, GGCX, GHR, GHRHR, GHRL, GHSR, GIPR, GLA, GLP1R, GLP2R, GLRA1, GLUL, GMNN, GNRHR, GPA33, GPBAR1, GPC3, GPD2, GPER1, GPNMB, GPR17, GPR35, GPX1, GPX2, GPX3, GPX4, GPX6, GPX7, GRIA1, GRIA2, GRIA3, GRIA4, GRIK1, GRIK2, GRIK3, GRIK4, GRIK5, GRIN1, GRIN2A, GRIN2B, GRIN2C, GRIN2D, GRIN3A, GRIN3B, GRK1, GRK2, GRK4, GRK7, GRM1, GRM2, GRM3, GRM5, GRM8, GSK3A, GSK3B, GSR, GSS, GSTA1, GSTA2, GSTA3, GSTA4, GSTA5, GSTCD, GSTK1, GSTM1, GSTM2, GSTM3, GSTM4, GSTM5, GSTO1, GSTO2, GSTP1, GSTT1, GSTT2B, GSTZ1, GUCY1B1, GUCY2C, H1-0, H1-1, H1-2, H1-4, H1-5, HAGH, HAMP, HBEGF, HCAR2, HCK, HCRTR1, HCRTR2, HDAC1, HDAC10, HDAC11, HDAC2, HDAC3, HDAC4, HDAC5, HDAC6, HDAC7, HDAC8, HDAC9, HGF, HIF1A, HIPK1, HIPK2, HIPK3, HIPK4, HLA-A, HLA-DRA, HLA-DRB1, HLA-DRB5, HMGCR, HNF4A, HNMT, HPD, HRAS, HRH1, HRH2, HRH3, HRH4, HSD11B1, HSD11B2, HSD17B1, HSD17B10, HSD17B11, HSD17B14, HSD3B2, HSP90AA1, HSP90AB1, HSPB1, HTR1A, HTR1B, HTR1D, HTR1E, HTR1F, HTR2A, HTR2B, HTR2C, HTR3A, HTR3B, HTR3C, HTR3D, HTR3E, HTR4, HTR5A, HTR6, HTR7, HTT, IAPP, IARS1, ICAM1, ICAM3, ICOS, ICOSLG, IFNA1, IFNA10, IFNA2, IFNA4, IFNA5, IFNA6, IFNA7, IFNA8, IFNAR1, IFNAR2, IFNG, IFNGR1, IFNGR2, IGF1, IGF1R, IGF2, IKBKB, IKBKE, IL10, IL11RA, IL12B, IL12RB1, IL13, IL15, IL17A, IL17F, IL17RA, IL18, IL1A, IL1B, IL1R1, IL1R2, IL2, IL22, IL23A, IL2RA, IL2RB, IL3RA, IL4, IL4R, IL5, IL5RA, IL6, IL6R, IL6ST, IL9, IMPA1, IMPDH1, IMPDH2, INHBA, INSR, IRAK1, IRAK3, IRAK4, ITGA2, ITGA2B, ITGA4, ITGA5, ITGAE, ITGAL, ITGAV, ITGB1, ITGB2, ITGB3, ITGB5, ITGB6, ITGB7, ITK, JAK1, JAK2, JAK3, KCNH2, KCNJ11, KCNJ8, KCNK10, KCNK18, KCNK2, KCNK3, KCNK9, KCNN4, KCNQ1, KCNQ2, KCNQ3, KCNQ4, KCNQ5, KDR, KEAP1, KIF11, KIR2DL1, KIR2DL3, KIR2DL4, KIT, KLKB1, KMT2A, KRT18, KRT19, KRT8, L3MBTL1, LACTB, LAMA1, LAMA2, LAMA3, LAMA4, LAMA5, LAMB1, LAMB2, LAMB3, LAMB4, LAMC1, LAMC2, LAMC3, LAP3, LATS1, LATS2, LCK, LHCGR, LIMK2, LINGO1, LIPF, LMNA, LPAR1, LPAR2, LRRK2, LTA, LTA4H, LTB, LTB4R, LTBR, LTK, LYN, MADCAM1, MAG, MAGEA3, MAK, MAN2B1, MAOA, MAOB, MAP2K1, MAP2K2, MAP2K3, MAP2K4, MAP2K5, MAP2K6, MAP2K7, MAP3K10, MAP3K11, MAP3K12, MAP3K13, MAP3K15, MAP3K19, MAP3K2, MAP3K3, MAP3K4, MAP3K5, MAP3K7, MAP3K9, MAP4K1, MAP4K2, MAP4K3, MAP4K4, MAP4K5, MAPK1, MAPK10, MAPK11, MAPK12, MAPK13, MAPK14, MAPK15, MAPK3, MAPK8, MAPK9, MAPT, MARK1, MARK2, MARK3, MARK4, MAST1, MAT1A, MATK, MBNL1, MC1R, MC2R, MC3R, MC4R, MC5R, MCAM, MDM2, MELK, MERTK, MET, METAP1, METAP2, MGAM, MGMT, MGST1, MGST2, MGST3, MINK1, MKNK1, MKNK2, MLNR, MME, MMP1, MMP13, MMP14, MMP15, MMP16, MMP17, MMP2, MMP26, MMP3, MMP7, MMP8, MMP9, MPL, MPO, MS4A1, MSLN, MST1R, MSTN, MTNR1A, MTNR1B, MTOR, MTTP, MUC1, MUC16, MUC5AC, MUSK, MYH6, MYH7, MYLK, MYLK2, MYLK3, MYLK4, MYT1, NAT1, NAT2, NCAM1, NCOR2, NCSTN, NECTIN4, NEK2, NFKB1, NGF, NGFR, NISCH, NNMT, NOS1, NOS2, NOS3, NOTCH1, NPC1, NPC1L1, NPPA, NPR1, NPSR1, NPY5R, NQO1, NQO2, NR1H4, NR1I2, NR1I3, NR3C1, NR3C2, NRP1, NT5E, NTRK1, NTRK2, NTRK3, NTSR1, NUAK1, NUAK2, ODC1, OPRD1, OPRK1, OPRL1, OPRM1, OXTR, P2RX1, P2RY12, P2RY2, P4HTM, PAH, PAK1, PAK2, PAK3, PAK4, PAK5, PAK6, PARP1, PARP2, PCSK9, PDCD1, PDCD1LG2, PDCD4, PDE10A, PDE11A, PDE3A, PDE3B, PDE4A, PDE4B, PDE4C, PDE4D, PDE5A, PDE6C, PDE7A, PDE7B, PDE8A, PDE8B, PDF, PDGFRA, PDGFRB, PDPK1, PGA5, PGF, PGR, PHKG1, PHKG2, PIGF, PIK3CA, PIK3CB, PIK3CD, PIK3CG, PIM1, PIM2, PIM3, PIP4K2B, PIP5K1A, PKM, PKN1, PKN2, PLA2G10, PLA2G2A, PLA2G2D, PLA2G2E, PLA2G4A, PLA2G7, PLAT, PLD1, PLG, PLGLB2, PLK1, PLK4, PMEL, PMP22, PNLIP, PNMT, PNP, POLA1, POLD1, POLE, PON1, PON2, PON3, POR, PORCN, PPARA, PPARD, PPARG, PPAT, PPIA, PPIB, PPID, PPP3CA, PRAME, PRCP, PRKAA1, PRKAA2, PRKACA, PRKCA, PRKCB, PRKCD, PRKCE, PRKCG, PRKCH, PRKCI, PRKCQ, PRKCZ, PRKD1, PRKD2, PRKD3, PRKG2, PRKX, PRLR, PRP4K, PRPF4, PRSS1, PSCA, PSEN1, PSEN2, PSENEN, PSMB1, PSMB2, PSMB5, PSMB8, PTAFR, PTGDR, PTGDR2, PTGER1, PTGER2, PTGER3, PTGER4, PTGES, PTGFR, PTGIR, PTGS1, PTGS2, PTH1R, PTHLH, PTK2, PTK2B, PTK6, PTPN7, PTPRC, RAB9A, RAF1, RAMP1, RARA, RARB, RARG, RECQL, REN, RET, RHD, RIOK1, RIOK2, RIOK3, RIPK1, RIPK2, RIPK4, ROCK1, ROCK2, RORC, ROS1, RPS6KA1, RPS6KA2, RPS6KA3, RPS6KA4, RPS6KA5, RPS6KA6, RPS6KB1, RRM1, RRM2, RTN4, RXRA, RXRB, RXRG, RYR1, RYR3, S1PR1, S1PR2, S1PR3, S1PR4, S1PR5, SCN10A, SCN11A, SCN1A, SCN2A, SCN3A, SCN4A, SCN5A, SCN7A, SCN8A, SCN9A, SCNN1A, SCTR, SDC1, SELE, SELL, SELP, SERPINA7, SERPINC1, SF3B3, SGK3, SHBG, SHH, SI, SIGMAR1, SIK1, SIK2, SIK3, SIRT1, SLAMF7, SLC10A1, SLC10A2, SLC12A1, SLC12A3, SLC13A1, SLC13A2, SLC13A3, SLC15A1, SLC15A2, SLC16A1, SLC18A2, SLC19A1, SLC1A1, SLC22A1, SLC22A10, SLC22A11, SLC22A12, SLC22A13, SLC22A14, SLC22A15, SLC22A16, SLC22A17, SLC22A2, SLC22A3, SLC22A4, SLC22A5, SLC22A6, SLC22A7, SLC22A8, SLC22A9, SLC27A1, SLC28A1, SLC28A2, SLC28A3, SLC29A1, SLC29A2, SLC2A4, SLC2A5, SLC34A2, SLC40A1, SLC44A4, SLC47A1, SLC47A2, SLC5A1, SLC5A2, SLC5A4, SLC5A6, SLC67A1, SLC6A1, SLC6A2, SLC6A3, SLC6A4, SLC6A6, SLC6A9, SLC7A5, SLC7A7, SLC7A8, SLC9A1, SLC9A3, SLCO1A2, SLCO1B1, SLCO1B3, SLCO1C1, SLCO2A1, SLCO2B1, SLCO3A1, SLCO4A1, SLCO4C1, SLCO5A1, SLCO6A1, SLK, SMN1, SMN2, SMO, SNAP25, SOD1, SOD2, SOD3, SOST, SPP1, SQLE, SRC, SRD5A1, SRD5A2, SRD5A3, SRMS, SRPK1, SRPK2, SRPK3, SST, SSTR1, SSTR2, SSTR3, SSTR4, SSTR5, STAT3, STEAP1, STK10, STK11, STK16, STK17A, STK17B, STK24, STK25, STK3, STK33, STK35, STK4, STS, SULF1, SULT1A1, SULT1A2, SULT1A3, SULT1B1, SULT1C2, SULT1E1, SULT2A1, SULT2B1, SULT4A1, SV2A, SYK, TAAR1, TACR1, TACR2, TACR3, TAF1A, TAOK1, TAOK3, TBK1, TBXA2R, TBXAS1, TDP1, TEC, TEK, TESK1, TFRC, TGFA, TGFB1, TGFB2, TGFB3, TGFBR1, TGFBR2, TH, THPO, THRA, THRB, TIE1, TK1, TLK2, TLR7, TLR9, TNC, TNF, TNFRSF10A, TNFRSF10B, TNFRSF12A, TNFRSF13C, TNFRSF18, TNFRSF1A, TNFRSF4, TNFRSF8, TNFRSF9, TNFSF11, TNFSF12, TNFSF13B, TNFSF14, TNFSF4, TNIK, TNK1, TNK2, TNKS2, TNNI3K, TOP1, TOP1MT, TOP2A, TOP2B, TP53, TPBG, TPMT, TPO, TRHR, TRPA1, TRPM8, TRPV1, TRPV3, TSG101, TSHR, TSLP, TSSK1B, TTK, TTR, TUBB, TUBB1, TUBB2A, TUBB2B, TUBB4A, TUBB4B, TUBB6, TXK, TXNRD1, TYK2, TYMS, TYR, TYRO3, TYRP1, UGCG, UGT1A1, UGT1A10, UGT1A3, UGT1A4, UGT1A5, UGT1A6, UGT1A7, UGT1A8, UGT1A9, UGT2A1, UGT2B10, UGT2B11, UGT2B15, UGT2B17, UGT2B28, UGT2B4, UGT2B7, UGT8, ULK1, ULK2, ULK3, UTS2R, VAMP2, VDR, VEGFA, VEGFB, VIM, VKORC1, VRK2, VWF, WEE2, WT1, XDH, XIAP, YES1, ZAP70
Column: 12672_2025_2968_MOESM4_ESM.xlsx-Sheet1-Tier1

Genes (668): AADAT, ABCA7, ACACA, ACACB, ACE2, ACKR3, ACLY, ACP1, ACP3, ACR, ACVR2A, ACVR2B, ADAM33, ADAM8, ADAMTS1, ADAMTS4, ADAMTS5, ADCYAP1R1, ADK, AGPAT2, AHCY, AKR1C2, AKT1S1, ALB, ALOX12, ALPG, ALPI, ALPL, AMPD1, AMPD2, AMPD3, AMY1A, AMY1B, AMY1C, AMY2B, ANPEP, AOC1, AOC2, APAF1, APLNR, APOBEC3A, APOBEC3G, ARAF, AREG, ASIC1, ASIC3, ATF1, ATG4B, ATIC, ATM, ATP12A, ATP6V1B1, ATR, AXIN2, AZIN1, BACE2, BAD, BCAT1, BCL2A1, BCL2L10, BCL2L2, BCL2L2-PABPN1, BHMT, BHMT2, BIRC5, BMP1, BMP4, BMPR1A, BMPR2, BRCA1, BRD2, BRD3, BRD4, BRDT, BRS3, C1R, C1S, C3AR1, C5AR1, CACNA1A, CAD, CALM1, CALM2, CALM3, CAMK1, CAMK1G, CAMK4, CAPN1, CAPN2, CAPNS1, CARM1, CASK, CASP2, CASP3, CASP6, CASP7, CASP9, CCL5, CCNH, CCR3, CCR6, CCR8, CDC25A, CDC25B, CDC25C, CDC42, CDC42BPA, CDC42BPB, CDC42BPG, CDC7, CDK11A, CDK11B, CDK14, CDK15, CDK17, CDK18, CDK3, CDKL1, CDKL3, CDKN1A, CEL, CHIA, CHRNA5, CHRNA6, CHRNB3, CISD1, CLCN1, CLK3, CMKLR1, COQ8A, COQ8B, COXFA4, CPA1, CPA3, CPB1, CPB2, CPM, CPN1, CPT1A, CPT1B, CPT2, CREBBP, CSNK1A1L, CSNK1G1, CSNK1G2, CSNK1G3, CSNK2A2, CTDSP1, CTNNB1, CTRB1, CTRC, CTSA, CTSC, CTSF, CTSG, CTSH, CTSZ, CX3CR1, CXCR3, CYBB, DAO, DBF4, DBH, DCK, DCLK2, DDX3X, DGAT1, DHFR2, DNAJA1, DNMT3B, DNPEP, DOT1L, DPEP2, DPP7, DPP8, DUSP3, DUT, DYRK3, DYRK4, ECE1, EEF2K, EHMT1, EHMT2, EIF2AK1, EIF2AK2, EIF2AK3, EIF4A1, EIF4H, ELAVL1, ELOVL3, ELOVL6, ENGASE, ENPEP, ENPP2, EP300, EPAS1, ERCC5, ERG, ESRRG, F11, F13A1, F2RL1, F9, FAAH2, FABP2, FABP4, FARS2, FBP1, FEN1, FES, FFAR2, FFAR4, FKBP1C, FKBP2, FOS, FPGS, FPR1, FPR2, FUCA1, FUCA2, G6PC1, G6PD, GABRR1, GABRR2, GALE, GALK1, GALR3, GAPDH, GBA2, GCK, GCLC, GFPT1, GGH, GGPS1, GLB1, GLI2, GLO1, GLRA2, GLRA3, GPR119, GPR142, GPR50, GPR55, GRK5, GRM4, GRM6, GRM7, GUCY1A1, GZMB, HAO1, HAO2, HASPIN, HBB, HCAR3, HCN1, HCN4, HDC, HKDC1, HLCS, HNRNPA1, HPGD, HPGDS, HPRT1, HPSE, HSD17B2, HSD17B3, HSD17B7, HSD3B1, HSP90B1, HSPA1A, HSPA1B, HSPA5, HUNK, ICMT, IDE, IDO1, IGFBP1, IGFBP2, IGFBP3, IGFBP4, IGFBP5, IGFBP6, IKBKG, IMPA2, INSRR, JUN, KARS1, KAT2B, KCNA3, KCNA5, KCNB2, KCNE1, KCNH6, KCNH7, KCNJ1, KCNJ12, KCNJ2, KCNJ9, KCNMA1, KCNN1, KCNN2, KCNN3, KDM1A, KDM2A, KDM4A, KDM4C, KDM4E, KDM5C, KHDRBS1, KHK, KISS1R, KLF5, KLK1, KLK3, KMO, KYNU, LARS1, LDHA, LDHB, LDLR, LIG1, LIMK1, LIPA, LIPE, LIPG, LIPJ, LIPK, LIPM, LIPN, LNPEP, LPAR3, LPAR5, LPL, LSS, LTB4R2, MAN1B1, MANBA, MAP3K1, MAP3K14, MAP3K6, MAP3K8, MAPK6, MAPK7, MAPKAPK2, MAPKAPK3, MAPKAPK5, MBTPS1, MCHR1, MCHR2, MCL1, MCOLN3, ME1, MGLL, MIF, MITF, MLX, MLYCD, MMP10, MMP20, MMP25, MMP27, MPI, MRGPRX1, MT-CO2, MT-ND4, MTAP, MVD, MYO3A, MYO3B, NAAA, NAALAD2, NAE1, NAMPT, NCEH1, NCOA3, NEK1, NEK11, NEK3, NEK4, NEK5, NEK6, NEK7, NEK9, NFKBIA, NIM1K, NKTR, NLK, NLRP3, NMBR, NMT1, NOD1, NOD2, NOX1, NOX4, NOX5, NPBWR1, NPFFR1, NPFFR2, NPM1, NPY1R, NPY2R, NR1D1, NR1D2, NR1H2, NR1H3, NR2C2, NR2E3, NR4A1, NR4A2, NR5A1, OGA, OTC, OXER1, OXSR1, P2RX2, P2RX3, P2RX4, P2RX7, P2RY1, P2RY6, P4HB, PADI1, PADI3, PAM, PAOX, PARP3, PARP4, PASK, PBK, PCK1, PDE1A, PDE1B, PDE1C, PDE2A, PDE6A, PDE9A, PDK1, PEPD, PGA3, PGA4, PGD, PGGT1B, PHF8, PHOSPHO1, PI4KB, PIK3C2A, PIK3C2B, PIK3C2G, PIK3C3, PIK3R1, PIN1, PIP4K2C, PIP5K1C, PKD2, PKD2L1, PKLR, PKMYT1, PLA2G1B, PLA2G2C, PLA2G2F, PLA2G4B, PLA2G5, PLA2G6, PLAA, PLAU, PLAUR, PLCG2, PLD2, PLK2, PLK3, PNLIPRP1, PNLIPRP2, POLB, PPIAL4A, PPIAL4C, PPIAL4D, PPIAL4G, PPIC, PPIE, PPIF, PPIG, PPIH, PPIL1, PPIL3, PPM1B, PPME1, PPOX, PPP1CA, PPP5C, PREP, PRF1, PRKAB1, PRKACB, PRKDC, PRKG1, PRMT3, PROKR1, PRSS3, PSMB11, PSMD14, PSMG3, PTBP1, PTH2R, PTP4A1, PTP4A2, PTPN1, PTPN11, PTPN12, PTPN13, PTPN2, PTPN22, PTPRA, PTPRB, PTPRF, PTPRS, PYGL, PYGM, QDPR, QPCT, RAD51, RANBP2, RAPGEF4, RASGRP3, RB1, RBBP9, RBP4, RCE1, RELA, RGS12, RGS4, RNASEH1, RNPEP, RPS27, RPS6KB2, RXFP1, RYR2, S100B, SAE1, SBK1, SBK3, SCARB1, SCD, SCD5, SCNN1B, SCNN1G, SCP2, SENP6, SENP7, SENP8, SERPINE1, SFRP1, SGK1, SGK2, SIGLEC5, SIGLEC6, SIGLEC9, SIRT2, SIRT3, SLC11A2, SLC12A2, SLC12A5, SLC18A1, SLC18A3, SLC1A2, SLC1A3, SLC1A6, SLC1A7, SLC27A4, SLC2A1, SLC5A10, SLC5A11, SLC5A3, SLC5A7, SLC5A9, SLC6A11, SLC6A13, SLC6A5, SLC6A8, SMAD3, SMG1, SMPD2, SMS, SNAP23, SNCA, SNRK, SOAT1, SOAT2, SORD, SPHK1, SREBF2, SRM, ST14, STAT1, STAT5A, STAT5B, STAT6, STK32A, STK32B, STK32C, STK36, STK38, STK38L, STK39, SUCNR1, SUV39H1, SV2B, SV2C, TAB1, TAOK2, TARS1, TDO2, TERT, TESK2, TGM1, TGM2, TGM3, TGM6, TK2, TKT, TLK1, TLR4, TLR8, TMPRSS11D, TNFSF10, TNKS, TNNC1, TNNI3, TNNT2, TPH1, TPH2, TPSAB1, TRAP1, TRPM6, TRPV2, TRPV4, TSPO, TSSK2, TTL, TUBB3, TUBB8, TXN, TXNRD2, TXNRD3, TYMP, UBA2, UBA6, UBE2N, UCHL1, UCHL3, UMPS, UPP1, USP2, USP47, USP7, UTS2, VAMP1, VCAM1, VCP, VIPR1, VIPR2, WDR5, WEE1, WNK3, WNT3, XBP1, XPNPEP2, YARS1, YWHAG
Column: 12672_2025_2968_MOESM4_ESM.xlsx-Sheet1-Tier2

Paper: PMC12176702 (part 1 of 2)
